Paper: PMC6556210
Source: Rummagene, which extracts columns of genes from supplementary tables. Genes are given as human symbols even where the study used another organism, and not in the table's order.

Column: NIHMS1523526-supplement-Sup_Table_5.xls-Sheet1-Supplementary_Table_5_Genes_contained_in_the_non-canonical_MET_signature
Caption: processes while the down-regulated genes were largely secreted or extracellular proteins (Fig. 7e and **Supplementary Table 5**)
Genes (30): AQP3, BCL6, CCL21, CFB, CREG1, CTSD, GADD45G, GBP2, GEM, IFI16, IFNGR1, IL1R1, INSIG1, KLRC3, KLRK1, KRT16, KYNU, MAFB, MVP, NFIL3, NFKBIA, PDZK1IP1, PNRC1, SCD, SDCBP, SOD2, TKT, TMEM59, TP53INP1, VAV3

Column: NIHMS1523526-supplement-Sup_Table_5.xls-Sheet1-Unnamed_4
Caption: processes while the down-regulated genes were largely secreted or extracellular proteins (Fig. 7e and **Supplementary Table 5**)
Genes (27): ABI3BP, BDNF, CCN1, CCN2, CDH2, COL12A1, COL8A2, DKK1, DST, FLNA, FOXC2, FSTL3, GADD45A, GADD45B, INHBA, JUN, MATN3, MYLK, NOTCH2, NT5E, OXTR, PVR, SERPINE1, SLIT2, THBS1, TNFRSF12A, TPM1

Column: NIHMS1523526-supplement-Sup_Table_3.xls-Sheet1-Supplementary_Table_3_E-selectin_ligand_candidate_list_from_N-glycan_profiling
Caption: according to individual N-glycopeptide detection across all four runs by their respective normalized intensities (**Supplementary Table 3**)
Genes (5): BST2, CD44, GLG1, MCAM, PODXL

Column: NIHMS1523526-supplement-Sup_Table_2.xls-MS-Unnamed_1
Caption: in the identification of 1037 unique N-glycosites that mapped to 541 proteins (Fig. 4a, **Supplementary Table 2**)
Genes (620): A4GALT, ABCA1, ABCA13, ABCA2, ABCA6, ABCC1, ABCC2, ABCC4, ABCC5, ABI3BP, ACP2, ACVR1, ADAM10, ADAM17, ADAM8, ADAMTS15, ADCY3, ADCY9, ADGRA3, ADGRE2, ADGRF4, ADGRF5, ADGRG1, ADGRG6, ADGRL2, AGRN, ALCAM, ALG12, AMIGO1, AMIGO2, ANGPTL2, ANGPTL7, ANO6, ANPEP, ANTXR1, APLP2, APMAP, ARSD, ASAH1, ASPH, ATF6, ATF6B, ATG9A, ATP1B1, ATP1B3, ATP6AP1, ATP6V0A1, ATP6V0A2, ATP6V0E1, ATRN, AXL, B3GALNT1, B3GALT5, B3GNT2, B3GNT5, B4GALNT1, B4GALT3, B4GALT5, B4GAT1, BACE1, BCAM, BMP1, BPNT2, BSG, BST2, BTD, BTN2A1, C1RL, C1orf159, C3, CACNA2D1, CADM1, CADM4, CALR, CALU, CANT1, CASD1, CD109, CD164, CD1D, CD22, CD274, CD276, CD302, CD40, CD44, CD46, CD47, CD55, CD58, CD59, CD63, CD68, CD70, CD74, CD82, CD83, CDC50A, CDCP1, CDH12, CDH13, CDH2, CDH4, CDH6, CEACAM1, CEMIP, CEMIP2, CERCAM, CERS2, CERS5, CERS6, CHPF, CHPF2, CHST11, CHST12, CHST14, CHST15, CHST3, CHST7, CHSY1, CHSY3, CLCN2, CLDND1, CLMP, CLN3, CLN5, CLPTM1, CLPTM1L, CLU, CNNM4, CNPY3, CNTNAP1, COL12A1, COL6A1, COL6A2, COL6A3, COL7A1, COLGALT1, COLGALT2, CPD, CPE, CPM, CPQ, CREG1, CRLF1, CRTAP, CSF2RA, CSPG4, CTBS, CTSA, CTSB, CTSC, CTSD, CTSF, CTSL, CXADR, DCBLD1, DISP2, DNASE2, DNER, DPY19L4, DSG2, ECE1, ECM1, EDEM3, EFCAB14, EFNA5, EFNB1, EFNB2, ELFN2, ELOVL6, EMB, EMC1, EMC10, EMC7, EMP1, EMP3, ENPP1, ENPP4, ENTPD5, ENTPD7, EOGT, EPHA2, EPHB2, ERAP2, ERMP1, ERN1, ERO1A, ERO1B, ESAM, EXT1, EXTL2, EXTL3, F2R, F2RL2, F3, FAM171A1, FAM174A, FAM20C, FAM234A, FAM234B, FAP, FAT1, FAT4, FBN1, FICD, FJX1, FKBP10, FKBP7, FKBP9, FKRP, FLRT2, FN1, FOLR1, FOXRED2, FSIP2, FSTL1, FUCA2, FZD4, GAA, GALNS, GALNT1, GALNT3, GALNT5, GAS6, GBA1, GCNT2, GDPD5, GGCX, GGT1, GGT7, GINM1, GLA, GLB1, GLCE, GLG1, GLMP, GLRB, GLT8D1, GLT8D2, GNPTAB, GNS, GOLIM4, GOLM1, GOLM2, GPC1, GPR107, GPR176, GPR39, GRN, GUSB, GXYLT1, HEG1, HEXA, HEXB, HFE, HGF, HGSNAT, HLA-A, HLA-B, HLA-DPA1, HLA-DRA, HLA-DRB1, HLA-DRB3, HM13, HS2ST1, HSD11B1, HSP90B1, HSPA13, HSPG2, HYAL2, HYOU1, ICAM1, ICAM2, ICAM5, ICOSLG, IFNAR1, IFNAR2, IFNGR1, IGF2R, IGFBP3, IGSF3, IGSF8, IKBIP, IL13RA2, IL1RAP, IL24, IL27RA, IL6ST, IL7R, ITFG1, ITGA1, ITGA11, ITGA2, ITGA3, ITGA5, ITGA6, ITGAV, ITGB1, ITGB2, ITGB3, ITGB4, ITGB5, ITGB8, ITPRIP, JAG1, KIRREL1, KITLG, L1CAM, LAMA3, LAMA5, LAMB1, LAMB2, LAMB3, LAMC1, LAMC2, LAMP1, LAMP2, LAYN, LCN2, LDLR, LEMD2, LGALS3BP, LGMN, LIFR, LIPA, LMAN2, LMBRD1, LMF2, LMLN, LNPEP, LOX, LOXL2, LRP1, LRP10, LRP6, LRPAP1, LRRC15, LRRC8A, LTBR, LY75, M6PR, MAN2A1, MAN2A2, MAN2B1, MAN2B2, MBTPS1, MCAM, MCOLN1, MELTF, MET, METTL9, MFGE8, MFSD6, MGAT2, MGAT4B, MGAT5, MGAT5B, MIA3, MICA, MICB, MILR1, MINPP1, MMP1, MPZL1, MPZL2, MRC2, MSLN, MUC5AC, MYORG, NCEH1, NCR3LG1, NCSTN, NDST2, NECTIN1, NECTIN2, NECTIN3, NEMP1, NEO1, NPC1, NPC2, NPTN, NPTX1, NPTXR, NRCAM, NRP1, NRP2, NRROS, NT5E, NUP210, OLFM2, OSMR, OSTM1, P2RX4, P2RY2, P3H1, P3H2, P3H4, P4HA1, P4HA2, P4HTM, PACC1, PBXIP1, PCDH1, PCDH7, PCYOX1, PDCD1LG2, PDE6C, PFN1, PGAP1, PGAP6, PIEZO1, PIGG, PIGN, PIGS, PIGT, PIK3C2A, PLA2G15, PLA2R1, PLAT, PLAU, PLAUR, PLBD2, PLD3, PLOD1, PLOD2, PLOD3, PLPP2, PLXNA1, PLXNA3, PLXNB1, PLXNB2, PNPLA6, PODXL, POFUT1, POFUT2, POFUT3, POFUT4, POGLUT1, POGLUT2, POGLUT3, POMGNT2, POMK, POMT1, POMT2, PON2, PPIB, PPM1L, PPT1, PRNP, PROCR, PRSS23, PSAP, PTGER4, PTGFRN, PTGS2, PTK7, PTPRF, PTPRG, PTPRJ, PTPRK, PTPRM, PTPRS, PVR, QSOX2, RAB1A, RCN1, RCN3, RELN, RNASET2, RNF13, RNF149, ROR1, RPN1, RXYLT1, S1PR2, SCAP, SCARB1, SCARB2, SEL1L, SEL1L3, SEMA4B, SEMA4D, SEMA6D, SEMA7A, SERINC3, SERPINA1, SERPINH1, SEZ6L2, SGCE, SGSH, SIAE, SIDT2, SIL1, SIRPA, SLC11A2, SLC12A2, SLC12A6, SLC12A9, SLC14A1, SLC15A4, SLC17A5, SLC1A3, SLC1A4, SLC1A5, SLC26A2, SLC29A1, SLC2A1, SLC2A9, SLC36A4, SLC38A1, SLC39A10, SLC39A14, SLC39A6, SLC3A2, SLC43A3, SLC44A1, SLC44A2, SLC46A1, SLC4A7, SLC5A3, SLC6A9, SLC7A1, SLC8B1, SLC9A7, SLC9A9, SLC9D1, SLITRK6, SMPD1, SMPDL3B, SOD3, SORCS2, SORL1, SORT1, SPINT2, SPPL2A, SPPL2B, SSR1, SSR2, ST3GAL1, ST3GAL2, ST3GAL4, ST3GAL5, STAG2, STIM1, STIMATE, STS, STT3A, STT3B, SUCO, SULF1, SULF2, SUMF1, SUN1, SUN2, SUSD1, SUSD5, SV2A, SYPL1, TCTN2, TENM3, TFPI2, TFRC, TGFB2, THBD, TIMP1, TLR1, TLR2, TLR3, TLR4, TLR6, TM2D1, TM9SF1, TM9SF3, TMC7, TMED9, TMEM106B, TMEM106C, TMEM131L, TMEM132A, TMEM179B, TMEM181, TMEM200B, TMEM231, TMEM245, TMEM248, TMEM259, TMEM43, TMEM87A, TMEM87B, TMEM9, TMTC4, TMX3, TNC, TNFRSF11A, TNFRSF21, TOR1AIP2, TOR1B, TOR2A, TOR3A, TPBG, TPP1, TPST2, TRAM2, TRHDE, TSPAN3, TSPAN31, TSPAN6, TSPAN8, TTC17, TTYH3, TWSG1, TXNDC11, TXNDC15, TXNDC16, UGGT1, UGGT2, VASN, VCAM1, WNT5A
